Source: Rummagene, which extracts columns of genes from supplementary tables. Genes are given as human symbols even where the study used another organism, and not in the table's order.

Genes (5): IGF1R, PTGS2, ESR1, AKT1, EGFR
Column: main.nxml-Table_4-Target

Paper: PMC12018562
